Source: Rummagene, which extracts columns of genes from supplementary tables. Genes are given as human symbols even where the study used another organism, and not in the table's order.

Genes (10): POLR2A, POLR2B, POLR2D, POLR2E, POLR2F, POLR2G, POLR2H, POLR2I, POLR2K, POLR2L
Column: 41467_2024_55683_MOESM1_ESM.pdf-0-Unnamed_1; 41467_2024_55683_MOESM2_ESM.pdf-3-Unnamed_1

Genes (9): POLR2A, POLR2B, POLR2D, POLR2E, POLR2F, POLR2G, POLR2I, POLR2K, POLR2L
Column: 41467_2024_55683_MOESM2_ESM.pdf-2-Human_Pol_II

Paper: PMC11711665
